Gene lists read by software from the paper's tables and supplementary files (Rummagene). Names were converted to human gene symbols, whatever the organism studied; row order is not kept.

Genes (87): COL12A1, NRP1, COL5A3, PTPRD, PCYOX1, GAA, LRRC19, PRG4, LYPD2, FBN1, FHIT, FLRT2, SCPEP1, CSTA, HRC, ITM2B, LAMA4, CPB2, ST6GAL1, CPQ, CP, COCH, RASAL2, HMCN1, YIPF3, GRN, SERPINA5, HEXA, APOE, SYNPO2, NENF, UGDH, LRP2, SFRP1, ADGRE5, IGFALS, PDE3A, HS6ST2, ATF6, VDAC1, DPT, INAFM1, VTN, PLXDC2, GAS1, TMEM256, MSMP, SHISA5, GLA, MIEN1, IFI30, IGSF8, SLC24A2, SPP1, CD83, EDN3, RPL15, FLNA, H2AC20, CLMP, DLST, RNASE2, DPP7, LANCL1, MAN1B1, SELENOP, PHB2, LYPD3, SLC25A1, CETP, SAMM50, ATP6V0C, HTRA1, AGA, FCN1, LPL, ATP5MC1, ADAMTSL2, MAN2B2, ATP6V1G1, NTRK2, TGOLN2, ATP6AP2, SLC25A4, TNC, LTBR, SULF2
Column: 12014_2024_9514_MOESM1_ESM.docx-0-Gene_Symbol

Genes (37): CPB2, LAMA4, IGSF8, HS6ST2, IGFALS, FLNA, LANCL1, SELENOP, LTBR, ATP5MC1, SERPINA5, MAN2B2, CD83, SULF2, SLC25A1, DPT, GAS1, GRN, APOE, NRP1, SHISA5, RASAL2, COL5A3, VTN, HEXA, PDE3A, COCH, FBN1, FHIT, LPL, PTPRD, HTRA1, TGOLN2, NTRK2, ATF6, GLA, SLC25A4
Column: 12014_2024_9514_MOESM1_ESM.docx-4-PTB_vs_CAP

Genes (37): IGSF8, HEXA, ITM2B, PRG4, RPL15, SPP1, IGFALS, GAA, ATP6V1G1, LYPD3, SLC25A1, CSTA, DPP7, CPQ, ATF6, CETP, DPT, HS6ST2, CP, HRC, RASAL2, FBN1, DLST, HTRA1, SLC24A2, MAN2B2, AGA, NRP1, SCPEP1, MIEN1, FLNA, CPB2, VDAC1, SELENOP, MSMP, FLRT2, SAMM50
Column: 12014_2024_9514_MOESM1_ESM.docx-4-PTB_vs_LCA

Genes (39): VDAC1, IGFALS, FLRT2, CSTA, CP, SAMM50, ATP6V1G1, SPP1, CETP, IGSF8, CLMP, HTRA1, VTN, YIPF3, FCN1, LANCL1, MIEN1, NENF, SLC25A1, HS6ST2, SULF2, LRRC19, SFRP1, FLNA, NRP1, LPL, RNASE2, ATF6, HRC, COL5A3, SELENOP, CPB2, RASAL2, COL12A1, SLC24A2, UGDH, ATP6V0C, TGOLN2, HEXA
Column: 12014_2024_9514_MOESM1_ESM.docx-4-PTB_vs_HC

Genes (5): NRP1, CPB2, HTRA1, FLNA, HEXA
Column: 12014_2024_9514_MOESM1_ESM.docx-5-Unnamed_1

Paper: PMC11657435
